Paper: PMC3639839
Gene lists read by software from the paper's tables and supplementary files (Rummagene). Names were converted to human gene symbols, whatever the organism studied; row order is not kept.

Column: 1479-7364-7-8.nxml--Human
Caption: α subunit and a β subunit and, only in the kidney, a γ subunit [**1**]  Na+/K+-ATPases in the P-type ATPase family in the human and mouseATP1A1ATP1A2ATP1A3ATP1A4ATP1B1ATP1B2ATP1B3ATP1B4FXYD2
Genes (9): ATP1A3, ATP1B4, ATP1B3, ATP1A2, ATP1A1, ATP1B2, ATP1B1, FXYD2, ATP1A4
